Paper: PMC8449228
Source: Rummagene, which extracts columns of genes from supplementary tables. Genes are given as human symbols even where the study used another organism, and not in the table's order.

Column: BMRI2021-9963732.nxml--Gene_name
Caption: for 40 cycles. The primers were synthesized by Sangon (Shanghai, China) and listed in **Table 1**  Primers used for qRT-PCRTNF-αIL-6IL-1βMCP-1Collagen-1TP53VEGFAPTGS2TLR4NOS3EGFRPPARGHIF1AHMOX1GAPDH
Genes (13): CCL2, EGFR, GAPDH, HIF1A, HMOX1, IL1B, IL6, NOS3, PPARG, PTGS2, TLR4, TP53, VEGFA
